Gene lists read by software from the paper's tables and supplementary files (Rummagene). Names were converted to human gene symbols, whatever the organism studied; row order is not kept.

Genes (25): SELL IGFBP3 ABCD1 MSH2 COX4I1 SRPK1 CELA3A PANK4 MEAK7 PPP1R1B AKR1C3 SF3A1 VCAM1 RALY PLXDC1 SBNO1 IL6ST GID8 RBBP7 HNRNPAB DPM1 OSBPL2 SARS1 PON1 MACROD1
Column: jiag385_supplementary_data.docx-3-Protein

Genes (26): KRT79 OSBPL2 GSTM3 KRT71 TUBB1 TTR KRT72 SERPINC1 ABCD3 PCMT1 KHDC4 CP MEAK7 CELA3A DDX18 KRT74 ACOX1 KRT6B HSPA8 CELA2A CAST KRT6C MSH2 ACSL4 AKR1C3 BST1
Column: jiag385_supplementary_data.docx-5-Protein

Paper: PMC13772809
